Paper: PMC4853517
Source: Rummagene, which extracts columns of genes from supplementary tables. Genes are given as human symbols even where the study used another organism, and not in the table's order.

Column: supp_mcs.a000752_SuppTable2.xls-Sheet_1-NEARBY_GENES
Caption: Supplemental Material
Genes (40): ALDH9A1 ALK ANKRD12 ATL3 CHN2 CNGA1 COL24A1 DHDH DNAJC3 DNAJC6 DOCK2 DOCK5 E2F1 EP300 FBXL5 GET3 KCNK4 LCOR LRP1 MAMDC2 MTNAP1 NBN PDE3A PDE4DIP PIK3C2G PIK3CA PIK3CG PPARA RCC2 RGS18 RUNDC1 SCRN1 SH2D3A SHKBP1 SLC25A32 SNTG1 SPOP TAOK3 TCF4 TP53

Column: supp_mcs.a000752_Supp_Table3.xlsx-Protein_altering_mutations-NEARBY_GENES
Caption: Supplemental Material
Genes (61): ABCC4 ABTB3 AHRR ALDH9A1 ANKRD12 AR ARHGEF40 ATL3 CD2 CD2AP CHIC1 CNGA1 COL24A1 CTTNBP2 DDX50 DDX60 DDX60L DHDH DNAJC3 DNAJC6 DOCK2 DOCK5 E2F1 EMILIN1 EPSTI1 FBXL5 FHIP1B GET3 GRID1 KNTC1 LCOR LMTK2 LRP1 MCC MTNAP1 MYO18A NBN NEMF OIT3 PDE3A PDK4 PIK3CA PIK3CG PPIP5K2 PPP2CA RAPGEFL1 RCC2 RUNDC1 SCRN1 SERPINB13 SGSM2 SIGLEC6 SLC25A32 SLC30A2 SMARCC2 SPOP TAOK3 TUBB3 UMODL1 UVRAG VNN2

Column: BovaMCS000752.nxml--Unnamed_4
Caption: found evidence for a late-stage AR p.L702H missense mutation in all four liver metastases (**Table 1**)  Selected missense variants based on whole-genome sequencingGenePIK3CAALDH9A1PIK3CGABCC4SPOPASNA1AR
Genes (7): ABCC4 ALDH9A1 AR GET3 PIK3CA PIK3CG SPOP
